Paper: PMC12666748
Source: Rummagene, which extracts columns of genes from supplementary tables. Genes are given as human symbols even where the study used another organism, and not in the table's order.

Column: ALL-80-3377-s002.xlsx-qPCR_primers-Unnamed_0
Genes (6): IL4 GAPDH TBX21 IL13 IL5 GATA3
